Paper: PMC10102509
Gene lists read by software from the paper's tables and supplementary files (Rummagene). Names were converted to human gene symbols, whatever the organism studied; row order is not kept.

Column: Table_1.xlsx-Sheet1-Gene_name
Caption: cohort. Finally, we investigated 947 MRG, which was consistent with previous studies (23). See **Supplementary Table 1**  Click here for additional data file
Genes (946): AACS AADAT AANAT ABAT ACAA1 ACAA2 ACACA ACACB ACADL ACADM ACADS ACADSB ACADVL ACAT1 ACAT2 ACER1 ACER2 ACER3 ACHE ACMSD ACO1 ACO2 ACOT12 ACOX1 ACOX3 ACP1 ACP2 ACP3 ACP4 ACP5 ACP6 ACSL1 ACSL3 ACSL4 ACSL5 ACSL6 ACSM1 ACSM2A ACSM3 ACSM4 ACSM5 ACSS1 ACSS2 ACSS3 ACY1 ACY3 ACYP1 ACYP2 ADA ADCY1 ADCY10 ADCY2 ADCY3 ADCY4 ADCY5 ADCY6 ADCY7 ADCY8 ADCY9 ADH1A ADH1B ADH1C ADH4 ADH5 ADH6 ADH7 ADI1 ADK ADO ADPRM ADSL ADSS1 ADSS2 AFMID AGK AGL AGMAT AGPAT1 AGPAT2 AGPAT3 AGPAT4 AGPS AGXT AGXT2 AHCY AHCYL1 AHCYL2 AK1 AK2 AK3 AK4 AK5 AK7 AKR1A1 AKR1B1 AKR1B10 AKR1C1 AKR1C2 AKR1C3 AKR1C4 ALAD ALAS1 ALAS2 ALDH18A1 ALDH1A1 ALDH1A2 ALDH1A3 ALDH1B1 ALDH2 ALDH3A1 ALDH3A2 ALDH3B1 ALDH3B2 ALDH4A1 ALDH5A1 ALDH6A1 ALDH7A1 ALDH9A1 ALDOA ALDOB ALDOC ALLC ALOX12 ALOX12B ALOX15 ALOX15B ALOX5 AMD1 AMDHD1 AMDHD2 AMPD1 AMPD2 AMPD3 AMT AMY1A AMY1B AMY1C AMY2A AMY2B ANPEP AOC1 AOC2 AOC3 AOX1 APIP APRT ARG1 ARG2 ARSA ASAH1 ASAH2 ASL ASMT ASNS ASPA ASS1 ATIC AWAT2 AZIN2 B4GALT1 B4GALT2 B4GALT6 BAAT BCO1 BDH1 BDH2 BHMT BLVRA BLVRB BPNT1 BST1 BUD23 CA1 CA12 CA13 CA14 CA2 CA3 CA4 CA5A CA5B CA6 CA7 CA8 CA9 CAD CANT1 CAT CBR1 CBR3 CBS CD38 CDA CDIPT CDO1 CDS1 CDS2 CEL CERK CES1 CES2 CES5A CHAT CHDH CHIA CHIT1 CHKA CHKB CHPT1 CHST11 CHST12 CHST13 CKB CKM CKMT1A CKMT1B CKMT2 CMAS CMPK1 CMPK2 CNDP1 COMT COX10 COX15 CP CPOX CPS1 CPT1A CPT1B CPT1C CPT2 CRLS1 CS CSAD CTH CTPS1 CTPS2 CYB5R1 CYB5R3 CYP1A1 CYP1A2 CYP1B1 CYP26A1 CYP26B1 CYP26C1 CYP2A13 CYP2A6 CYP2A7 CYP2B6 CYP2C18 CYP2C19 CYP2C8 CYP2C9 CYP2D6 CYP2E1 CYP2F1 CYP2J2 CYP2S1 CYP2U1 CYP3A4 CYP3A43 CYP3A5 CYP3A7 CYP4A11 CYP4A22 CYP4F2 CYP4F3 DAO DBH DCK DCT DCTD DDC DDO DEGS1 DEGS2 DGAT1 DGAT2 DGKA DGKB DGKD DGKE DGKG DGKH DGKI DGKQ DGKZ DGUOK DHDH DHODH DHRS3 DHRS4 DHRS4L2 DHRS9 DLAT DLD DMGDH DNMT1 DNMT3A DNMT3B DNMT3L DPYD DPYS DTYMK DUT EARS2 ECHS1 ECI1 ECI2 EHHADH ENOPH1 ENPP1 ENPP2 ENPP3 ENPP6 ENPP7 ENTPD1 ENTPD2 ENTPD3 ENTPD4 ENTPD5 ENTPD6 ENTPD8 EPHX1 EPHX2 EPRS1 ETNK1 ETNK2 FADS2 FAH FBP1 FBP2 FCSK FECH FHIT FLAD1 FMO1 FMO2 FMO3 FMO4 FMO5 FPGT FTCD FTH1 FTMT G6PC1 G6PC2 G6PD GAA GAD1 GAD2 GAL3ST1 GALC GALE GALK1 GALK2 GALT GAMT GANC GART GATM GBA1 GBA3 GBE1 GCAT GCDH GCK GCLC GCLM GDA GFPT1 GFPT2 GFUS GGCT GGT1 GGT5 GGT6 GGT7 GK GK2 GLA GLB1 GLDC GLO1 GLS GLS2 GLUD1 GLUD2 GLUL GLYCTK GMDS GMPPA GMPPB GMPR GMPR2 GMPS GNE GNMT GNPAT GNPDA1 GNPDA2 GNPNAT1 GOT1 GOT2 GPAM GPAT2 GPAT3 GPAT4 GPD1 GPD1L GPD2 GPI GPT GPT2 GPX1 GPX2 GPX3 GPX4 GPX5 GPX6 GPX7 GRHPR GSR GSS GSTA1 GSTA2 GSTA3 GSTA4 GSTA5 GSTK1 GSTM1 GSTM2 GSTM3 GSTM4 GSTM5 GSTO1 GSTO2 GSTP1 GSTT1 GSTT2 GSTZ1 GUCY1A1 GUCY1A2 GUCY1B1 GUCY2C GUCY2D GUCY2F GUK1 GUSB GYS1 GYS2 HAAO HADH HADHA HADHB HAGH HAGHL HAL HAO1 HAO2 HCCS HDC HEMK1 HEXA HEXB HGD HIBCH HK1 HK2 HK3 HMBS HMGCL HMGCS1 HMGCS2 HMOX1 HMOX2 HNMT HPD HPGDS HPRT1 HYI IDH1 IDH2 IDO1 IDO2 IL4I1 IMPA1 IMPA2 IMPDH1 IMPDH2 INMT INPP1 INPP4A INPP4B INPP5A INPP5B INPP5E INPP5J INPP5K INPPL1 IPMK IPPK ISYNA1 ITPA ITPK1 ITPKA ITPKB JMJD7-PLA2G4B KDSR KHK KMO KYNU L2HGDH LALBA LAP3 LCAT LCLAT1 LCMT1 LCMT2 LCT LDHA LDHAL6A LDHAL6B LDHB LDHC LDHD LIPC LIPF LIPG LPCAT1 LPCAT2 LPCAT3 LPCAT4 LPGAT1 LPL LRAT LTA4H LTC4S LYPLA1 LYPLA2 MAOA MAOB MARS1 MARS2 MAT1A MAT2A MAT2B MBOAT1 MBOAT2 MBOAT7 MCEE MDH1 MDH2 ME1 ME2 ME3 METTL2B METTL6 MGAM MGLL MGST1 MGST2 MGST3 MIF MINPP1 MIOX MLYCD MMAB MMUT MPI MPST MTAP MTHFD1 MTHFD1L MTHFD2 MTHFD2L MTMR1 MTMR2 MTMR6 MTMR7 MTR NAA80 NADK NADSYN1 NAGK NAGS NAMPT NANP NANS NAT1 NAT2 NEU1 NEU2 NEU3 NEU4 NIT2 NME1 NME1-NME2 NME2 NME3 NME4 NME5 NME6 NME7 NMNAT1 NMNAT2 NMNAT3 NMRK1 NNMT NNT NOS1 NOS2 NOS3 NPL NPR1 NPR2 NT5C NT5C1A NT5C1B NT5C2 NT5C3A NT5E NT5M NUDT12 NUDT2 NUDT5 NUDT9 OAT OCRL ODC1 OGDH OGDHL OPLAH OTC OXCT1 OXCT2 P4HA1 P4HA2 P4HA3 PAFAH1B1 PAFAH1B2 PAFAH1B3 PAFAH2 PAH PAICS PAPSS1 PAPSS2 PC PCCA PCCB PCK1 PCK2 PCYT1A PCYT1B PCYT2 PDE10A PDE11A PDE1A PDE1B PDE1C PDE2A PDE3A PDE3B PDE4A PDE4B PDE4C PDE4D PDE5A PDE6A PDE6B PDE6C PDE6D PDE6G PDE6H PDE7A PDE7B PDE8A PDE8B PDE9A PDHA1 PDHA2 PDHB PEMT PFAS PFKFB1 PFKFB2 PFKFB3 PFKFB4 PFKL PFKM PFKP PGD PGM1 PGM2 PGM2L1 PGM3 PGP PGS1 PHGDH PHOSPHO1 PHPT1 PI4KA PI4KB PIK3C2A PIK3C2B PIK3C2G PIK3C3 PIK3CA PIK3CB PIK3CD PIK3CG PIKFYVE PIP4K2A PIP4K2B PIP4K2C PIP5K1A PIP5K1B PIP5K1C PIPOX PISD PKLR PKM PLA2G10 PLA2G12A PLA2G12B PLA2G15 PLA2G1B PLA2G2A PLA2G2C PLA2G2D PLA2G2E PLA2G2F PLA2G3 PLA2G4A PLA2G4B PLA2G4E PLA2G5 PLA2G6 PLA2G7 PLCB1 PLCB2 PLCB3 PLCB4 PLCD1 PLCD3 PLCD4 PLCE1 PLCG1 PLCG2 PLCZ1 PLD1 PLD2 PLPP1 PLPP2 PLPP3 PMM1 PMM2 PNLIP PNLIPRP1 PNLIPRP2 PNMT PNP PNPLA3 PNPLA4 PNPT1 POLA1 POLA2 POLD1 POLD2 POLD3 POLD4 POLE POLE2 POLE3 POLE4 POLR1A POLR1B POLR1C POLR1D POLR1E POLR1H POLR2A POLR2B POLR2C POLR2D POLR2E POLR2F POLR2G POLR2H POLR2I POLR2J POLR2J2 POLR2J3 POLR2K POLR2L POLR3A POLR3B POLR3C POLR3D POLR3F POLR3G POLR3GL POLR3H POLR3K PPAT PPOX PRDX6 PRIM1 PRIM2 PRODH PRODH2 PRPS1 PRPS1L1 PRPS2 PRUNE1 PSAT1 PSPH PTDSS1 PTDSS2 PTEN PTGDS PTGES PTGES2 PTGIS PTGS1 PTGS2 PYCR1 PYCR2 PYCR3 PYGB PYGL PYGM QPRT RDH10 RDH11 RDH12 RDH16 RDH5 RDH8 RENBP RETSAT RFK RPE65 RRM1 RRM2 RRM2B SARDH SAT1 SAT2 SCLY SDS SEPHS1 SEPHS2 SGMS1 SGMS2 SGPL1 SGPP1 SGPP2 SHMT1 SHMT2 SI SMPD1 SMPD2 SMPD3 SMPD4 SMS SORD SPHK1 SPHK2 SPTLC1 SPTLC2 SRM SRR SUCLA2 SUCLG1 SUCLG2 SULT1A1 SULT1A2 SULT1A3 SULT1A4 SULT1E1 SULT2B1 SUOX SYNJ1 SYNJ2 TAT TBXAS1 TDO2 TH TK1 TK2 TKFC TPH1 TPH2 TPI1 TPMT TPO TRDMT1 TREH TRMT11 TXNDC12 TXNRD1 TXNRD2 TYMP TYMS TYR TYRP1 UAP1 UCK1 UCK2 UCKL1 UGCG UGDH UGP2 UGT1A1 UGT1A10 UGT1A3 UGT1A4 UGT1A5 UGT1A6 UGT1A7 UGT1A8 UGT1A9 UGT2A1 UGT2A3 UGT2B10 UGT2B11 UGT2B15 UGT2B17 UGT2B28 UGT2B4 UGT2B7 UGT8 UMPS UPB1 UPP1 UPP2 UPRT URAD UROC1 UROD UROS UXS1 WARS1 WARS2 XDH
